Source: Rummagene, which extracts columns of genes from supplementary tables. Genes are given as human symbols even where the study used another organism, and not in the table's order.

Genes (6): ADAMTS1 ADAMTS5 MMP14 MMP2 TIMP1 TIMP3
Column: molecules-26-02391.nxml--Enzymes_Inhibitors

Paper: PMC8074261
